Paper: PMC10551040
Gene lists read by software from the paper's tables and supplementary files (Rummagene). Names were converted to human gene symbols, whatever the organism studied; row order is not kept.

Column: NIHMS1928247-supplement-2.xlsx-Coseq_cluster2_network-CTLA4
Caption: expected, but showed enrichment of memory B and T cells (Figures 1A and 1B; **Tables S1**)
Genes (35): ABCC3, ABI3BP, C4A, CCDC141, CCDC69, CCL14, CCR4, CD1C, CEACAM1, CXCL13, ERAP2, FCER1A, FOXO1, GAPT, GATA6, GCNT4, GSTM5, IL12RB2, IL33, IL6, KLF2, MAL, MPP7, MZB1, P2RY12, PALM2AKAP2, SCARA5, SELP, SLC14A1, SLC24A4, TENT5C, TNFSF8, TNXB, TTN, VPREB3

Column: NIHMS1928247-supplement-2.xlsx-Coseq_cluster3_network-ANKRD18B
Caption: expected, but showed enrichment of memory B and T cells (Figures 1A and 1B; **Tables S1**)
Genes (29): APLN, B3GNT5, CALB2, CBLN1, CERS1, CHRM3, CRB1, CSPG4, CUX2, DLL3, DRP2, FAM110B, GRIP2, HOXD10, HOXD11, HOXD9, ITPRIPL2, LY6H, MYCN, NCAN, NPY2R, PEX5L, PPEF1, PRSS12, SLC22A15, SLC30A3, SLC7A3, SPP1, TLL2

Column: NIHMS1928247-supplement-2.xlsx-Coseq_cluster4_network-ZBTB26
Caption: expected, but showed enrichment of memory B and T cells (Figures 1A and 1B; **Tables S1**)
Genes (35): ARMCX3, ARMCX5-GPRASP2, BIRC5, CKS1B, CXXC4, DCTPP1, EEF1A2, F12, FBXL14, FEN1, FSD1, GINS2, GJC1, GNG4, H2AZ1, ITPRIPL1, KLHL26, LINGO2, LRRC4B, LRRC61, LRRTM2, MAGEH1, MEX3A, MORF4L2, MRPS17, PCDHAC1, PJA1, PYCR1, RAP2B, RBM15B, TIGD1, TRAPPC5, ZNF205, ZNF404, ZNF428

Column: NIHMS1928247-supplement-2.xlsx-Coseq_cluster5_network-TCRVB
Caption: expected, but showed enrichment of memory B and T cells (Figures 1A and 1B; **Tables S1**)
Genes (35): ACAP1, CD2, CD27, CD28, CD3D, CD3E, CD3G, CD40LG, CD5, CD6, DENND1C, DENND2D, IKZF1, IKZF3, LAX1, LCK, NCOR2, P2RY10, PRKCQ, PTPRC, PTPRCAP, RASGRP1, RIPOR2, SELL, SEPTIN1, SH2D1A, SIRPG, SKAP1, SLAMF6, SP140, TBC1D10C, TMEM156, TRA, TRAF3IP3, ZNF831

Column: NIHMS1928247-supplement-2.xlsx-Coseq_cluster6_network-BANK1
Caption: expected, but showed enrichment of memory B and T cells (Figures 1A and 1B; **Tables S1**)
Genes (24): BLK, CCL21, CD19, CD22, CD79A, CD79B, CHI3L2, CLEC17A, CR2, CXCR5, FCER2, FCMR, FCRL1, FCRL2, FCRL3, FCRL5, FDCSP, LTF, MS4A1, NIBAN3, PAX5, POU2AF1, STAP1, TCL1A

Column: NIHMS1928247-supplement-2.xlsx-Coseq_cluster7_network-DOCK2
Caption: expected, but showed enrichment of memory B and T cells (Figures 1A and 1B; **Tables S1**)
Genes (35): APBB1IP, ARHGAP45, ARHGAP9, BIN2, CARD11, CLEC2D, DAPP1, DEF6, DGKA, DOCK8, ETS1, EVI2B, FAM78A, FGD3, FLI1, FYB1, ICAM3, IL16, INPP5D, IPCEF1, IRF8, ITGAL, JAML, LCP2, NCF1, PTPN22, RAC2, RASSF5, RCSD1, RNF125, SASH3, SELPLG, STK17B, SUSD3, TNFAIP8
